Paper: PMC7786480
Source: Rummagene, which extracts columns of genes from supplementary tables. Genes are given as human symbols even where the study used another organism, and not in the table's order.

Column: 12885_2020_7728_MOESM6_ESM.xlsx-Different_Gene_Expression-Supplementary_Data_S2_GAP43_overexpression_related_genes_revealed_by_RNA-seq_p-value_0_05
Caption: CRC cells, in order to investigate the transcriptome alterations, we performed RNA-seq on GAP43-overexpressed SW6**2**  Additional file 6: Supplementary Table S2. GAP43 overexpression related genes revealed by RNA-seq. (p-value< 0.05)
Genes (907): AARS1, ABCA2, ABCA7, ABCB1, ABCB4, ABCC6, ABCG2, ABLIM3, ABRACL, ABTB1, ACBD4, ACTG1, ACTL6A, ACY1, ADAM33, ADAMTS12, ADGRB2, ADI1, ADSL, AEN, AGK, AGMAT, AGR2, AHNAK2, AIFM3, ALDH1B1, ALDH3A1, ALKBH2, ALPK3, AMN, ANKRD61, ANO1, ANPEP, ANXA4, AP3B2, APCDD1, APOBEC3D, APOBEC3F, APOBEC3G, APOE, APRT, AQP3, AQP7, ARHGEF17, ARMC6, ARRDC4, ARVCF, ASL, ASS1, ATAD3A, ATAD3C, ATF4, ATF5, ATP11A, ATP1A3, ATP5F1E, ATP5MK, ATP5PD, ATPAF1, AVEN, AXIN2, B4GALNT3, B4GALT2, B9D1, BAIAP3, BATF, BCAM, BCCIP, BCO2, BEX5, BIRC7, BMF, BMP7, BOK, BOLA3, BRIX1, BRSK2, BTN2A2, C11orf21, C1QBP, C1S, C8orf82, CABYR, CADM4, CALCOCO1, CAMKV, CAPN2, CARNS1, CAVIN2, CAVIN3, CBARP, CBX7, CCDC136, CCDC187, CCDC59, CCDC85B, CCNC, CCNQ, CCT2, CCT7, CD320, CD44, CD55, CDC42EP1, CDCA4, CDH17, CDH4, CDK4, CDRT15, CEACAM5, CEACAM6, CEBPA, CEBPB, CEBPG, CETN2, CFAP74, CFI, CGB8, CHAC1, CHCHD5, CHRM2, CHRND, CHST11, CHST12, CISD3, CIZ1, CKMT1B, CLDN19, CLEC2D, CLIC3, CLIC5, CLK1, CLMB, CLNS1A, CLSTN2, CMSS1, CNBP, COL27A1, COL8A2, COL9A3, COMMD10, COMMD7, COMP, COPRS, COPS4, COPZ1, COQ2, COQ3, CORO6, COX7A2L, COX7C, CPAMD8, CPLX1, CRACR2B, CRB2, CRIP2, CRLS1, CRYGN, CSPG4, CSRP2, CSTB, CTU1, CXCL6, CYC1, CYCS, CYP1A1, CYP2U1, CYTH3, DALRD3, DBH, DCLK1, DCXR, DDX1, DDX21, DDX28, DDX49, DDX54, DGCR6L, DGKH, DHRS3, DISP2, DKC1, DLG4, DLL1, DNAH12, DNAJA3, DNAJC19, DNALI1, DNASE1, DNTTIP1, DPH5, DTD1, DUS1L, DUS3L, ECHDC2, EDN2, EEF1B2, EEF2KMT, EFEMP2, EFHD2, EIF1, EIF2B3, EIF2S2, EIF3E, EIF3I, EIF4EBP1, EIF5A, EIF6, EMC10, EMD, EMP3, ENAH, ENO1, ENO3, ENOPH1, ENPP5, ENTPD2, EOLA2, EPOR, EPPK1, EPRS1, ERBB3, ETF1, F10, F2RL3, FABP5, FAM120AOS, FARSB, FASN, FAU, FBLN1, FBLN7, FBN3, FBXO4, FDFT1, FERMT1, FGF11, FGFBP1, FHL2, FILIP1L, FJX1, FLNA, FOXO4, FPGS, FRMD1, FRMD4A, FTH1, FTL, FUOM, G0S2, GABBR1, GADD45GIP1, GAL, GALNT18, GAP43, GAPDH, GARS1, GCSH, GET3, GFRA3, GINS2, GIPR, GJB3, GJC1, GLCCI1, GLI3, GLRX3, GMFG, GMPPB, GPAT3, GPATCH4, GPR155, GPT2, GPX1, GPX3, GRAMD1C, GRIK4, GRPEL1, GSDMB, GTF3C6, GTPBP6, H2AX, H3-3B, HAP1, HAUS1, HAX1, HBEGF, HCN3, HDDC2, HDDC3, HDGF, HDHD5, HECA, HGH1, HINT1, HMGA1, HMGCS1, HOXA1, HOXB5, HOXB6, HOXD9, HPDL, HSD17B8, HSPA9, HSPD1, HSPG2, IARS1, ID1, IDH1, IDH3G, IDI1, IFFO2, IFI6, IFRD2, IGDCC3, IGFBP2, IGFL4, IL18, IL18BP, IL20RB, IL6R, ILF2, IMPACT, INHA, INO80C, INSIG1, IQGAP2, IRAG1, IRAK1, ISYNA1, ITGA7, ITPKA, JMJD8, JPH2, JUND, KALRN, KANTR, KATNB1, KAZN, KBTBD6, KCND1, KCTD15, KIAA1755, KIF12, KISS1R, KIZ, KLC2, KLHL24, KRT23, KRT6A, KRT83, L1CAM, LAD1, LAGE3, LAMA5, LAMB2, LANCL2, LAP3, LCN12, LCNL1, LDHB, LENG9, LGALS3, LKAAEAR1, LMNTD2, LONP1, LOXL4, LRP1, LRP4, LRRC59, LSM10, LSM6, LTB, LTBP3, LYNX1, MACROH2A2, MAGOHB, MAN1A1, MAP3K8, MAPK6, MAPKAPK3, MARS1, MAST1, MATCAP1, MATN3, MATR3, MBNL3, MCTS1, ME2, MED16, MED27, MEST, METTL25B, METTL5, MICAL1, MICAL2, MICALL2, MICOS13, MID1IP1, MIX23, MLST8, MMAB, MND1, MOCOS, MON1A, MPV17L2, MRPL1, MRPL11, MRPL12, MRPL15, MRPL16, MRPL17, MRPL20, MRPL21, MRPL23, MRPL24, MRPL3, MRPL37, MRPL4, MRPL40, MRPL48, MRPL52, MRPL54, MRPL58, MRPS10, MRPS12, MRPS23, MRPS27, MRPS28, MRPS33, MRPS34, MRPS35, MRPS7, MRTO4, MSMO1, MSRA, MSTO1, MSX1, MT2A, MTHFD1L, MTHFD2, MTLN, MTMR1, MTURN, MUC2, MYBPHL, MYCBPAP, MYH7B, MYO3B, MYO7A, MYT1, NAALADL1, NAT10, NDUFA1, NDUFAF3, NDUFAF4, NDUFAF8, NDUFS4, NEDD9, NEK3, NEK4, NFAT5, NGFR, NIFK, NIP7, NIPSNAP1, NIPSNAP3A, NLE1, NLGN2, NLN, NME1, NMNAT2, NOB1, NOL6, NOLC1, NOP16, NOP56, NOPCHAP1, NPM1, NPM3, NR4A1, NSA2, NSDHL, NSFL1C, NT5C, NTSR1, NUCKS1, NUCLEOLIN, NUDT3, NXT1, NYAP1, OCIAD2, ODC1, OGDHL, OGFOD3, OPRL1, P2RX1, PA2G4, PADI1, PAGR1, PAK1IP1, PALM, PARK7, PARVB, PAX6, PBXIP1, PCBP1, PCCB, PCK2, PCOLCE, PCSK4, PCSK5, PDCD5, PDE2A, PDGFA, PDGFB, PDK4, PDP1, PEAK1, PEF1, PES1, PEX10, PFDN2, PGD, PGM1, PHB2, PHF5A, PHGDH, PHLDA2, PIR, PKD1L2, PKP3, PLA2G4D, PLAU, PLCG2, PLEK2, PLEKHG4, PLEKHH2, PLEKHN1, PLGRKT, PLK2, PLXNA2, PMEPA1, PMM1, PNPLA7, POLDIP2, POLR1B, POLR1E, POLR1H, POLR3B, POLR3G, PPA1, PPA2, PPDPF, PPP1R1B, PPP1R9A, PRDM4, PRELID1, PRICKLE2, PRMT1, PRMT5, PROB1, PROCA1, PROX1, PRPF19, PRR36, PRSS36, PRSS51, PRTFDC1, PSAT1, PSMC1, PSMD8, PTGDS, PTGES, PTGES2, PTPN14, PTPN22, PTPRJ, PTPRM, PTPRN, PXN, PYCR1, PYCR3, PYGB, PYM1, QDPR, R3HCC1, RACK1, RAET1L, RALGPS1, RAN, RAP1GAP2, RAPGEF3, RASGEF1A, RASSF8, RBBP8, RBBP8NL, RBCK1, RBM24, RBM3, RCC1, RDH10, RGL3, RHBG, RHOB, RHOD, RIOX2, RLBP1, RNF103, RNF115, RNF187, RNF19B, RNF224, RPF2, RPL10, RPL10A, RPL11, RPL12, RPL13A, RPL14, RPL18A, RPL19, RPL21, RPL22L1, RPL23, RPL23A, RPL24, RPL27, RPL29, RPL3, RPL30, RPL31, RPL32, RPL34, RPL35, RPL35A, RPL36, RPL36AL, RPL37, RPL37A, RPL38, RPL4, RPL41, RPL7, RPL8, RPL9, RPS12, RPS13, RPS14, RPS16, RPS17, RPS18, RPS2, RPS26, RPS27, RPS27A, RPS27L, RPS28, RPS29, RPS3A, RPS4X, RPS5, RPS6KA4, RPS6KL1, RPS7, RPS8, RPS9, RPSA, RRBP1, RRS1, RSL1D1, RSL24D1, RSRP1, RUNDC3A, RUVBL1, RUVBL2, RWDD1, RWDD2B, RXYLT1, S100A11, S100A14, S100A16, S100A2, S100A6, S100P, SARS1, SATB2, SBDS, SBSPON, SCARA3, SCEL, SCG3, SCN5A, SCN8A, SCNN1D, SDHAF3, SDSL, SELENOF, SEMA3F, SERPINB1, SESN3, SEZ6L2, SFN, SH3BGRL3, SHMT2, SHOX2, SLC12A6, SLC16A1, SLC16A10, SLC16A14, SLC16A9, SLC1A4, SLC25A11, SLC25A27, SLC25A35, SLC25A5, SLC27A1, SLC2A12, SLC2A13, SLC2A3, SLC38A3, SLC39A11, SLC44A4, SLC46A3, SLC4A8, SLC52A3, SLC5A10, SLC5A3, SLC6A12, SLC6A8, SLC7A11, SLC7A8, SLC9A5, SLFN5, SLIRP, SLITRK5, SLPI, SLX9, SMARCA1, SMARCB1, SMIM20, SMOX, SMS, SNED1, SNRPE, SNRPF, SNRPG, SNX17, SNX33, SORCS2, SORD, SOSTDC1, SP6, SPATS2L, SPIRE2, SPN, SPOCD1, SPRY1, SPRYD3, SPRYD7, SQSTM1, SRM, SRP72, SRPRB, SSBP1, SSR4, SSRP1, SSTR1, SSTR5, STAG3, STARD13, STARD9, STEAP1, STK40, STOML2, STX8, SUB1, SUCLG2, SULT1C3, SUMO2, SUMO3, SYCP2, SYNGR1, SYP, TAGLN2, TBC1D10C, TBC1D4, TBCA, TBKBP1, TCAP, TCEA1, TERT, TGFBI, TGM2, TH, THAP12, THG1L, THOC7, THSD4, TIMCC, TIMM10, TIMM13, TIMM17A, TIMM44, TIMM50, TIMM8B, TIMM9, TINCR, TJP3, TLX2, TMA16, TMEM109, TMEM11, TMEM141, TMEM144, TMEM14C, TMEM151A, TMEM154, TMEM183A, TMEM208, TMEM267, TMEM268, TMEM44, TMEM45B, TMEM74B, TMPRSS4, TNFAIP2, TNFRSF12A, TNNI2, TNS2, TOMM20, TOMM22, TOMM40, TP53INP1, TP53INP2, TRANK1, TRAP1, TREH, TRIM31, TRMT112, TRPC1, TRPV4, TSEN15, TSPAN11, TSPAN9, TSPEAR, TSR1, TTLL12, TTLL3, TTLL7, TTN, TUBA1B, TUBA1C, TXN, TXNDC5, TXNIP, TXNRD2, UBA52, UPP1, UQCC2, UQCRB, UROC1, USP35, USP49, UTP15, VANGL2, VARS1, VILL, VIPR1, VPS25, VPS35L, VSIR, VWA5B2, WARS1, WBP1, WDR12, WDR43, WNK4, WNT6, WNT9A, XPOT, YARS1, YDJC, YIF1A, YJU2, YPEL3, YRDC, ZBED3, ZBTB46, ZDHHC11, ZDHHC11B, ZFAND1, ZNF107, ZNF16, ZNF22, ZNF224, ZNF431, ZNF469, ZNF514, ZNF516, ZNF581, ZNF608, ZNF780B, ZNF787, ZNF862, ZSWIM4, ZYX

Column: 12885_2020_7728_MOESM6_ESM.xlsx-Different_Gene_Expression-Unnamed_7
Genes (909): AARS1, ABCA2, ABCA7, ABCB1, ABCB4, ABCC6, ABCG2, ABLIM3, ABRACL, ABTB1, ACBD4, ACTG1, ACTL6A, ACY1, ADAM33, ADAMTS12, ADGRB2, ADI1, ADSL, AEN, AGK, AGMAT, AGR2, AHNAK2, AIFM3, ALDH1B1, ALDH3A1, ALKBH2, ALPK3, AMN, ANKRD61, ANO1, ANPEP, ANXA4, AP3B2, APCDD1, APOBEC3D, APOBEC3F, APOBEC3G, APOE, APRT, AQP3, AQP7, ARHGEF17, ARMC6, ARRDC4, ARVCF, ASL, ASS1, ATAD3A, ATAD3C, ATF4, ATF5, ATP11A, ATP1A3, ATP5F1E, ATP5MK, ATP5PD, ATPAF1, AVEN, AXIN2, B4GALNT3, B4GALT2, B9D1, BAIAP3, BATF, BCAM, BCCIP, BCO2, BEX5, BIRC7, BMF, BMP7, BOK, BOLA3, BRIX1, BRSK2, BTN2A2, C11orf21, C1QBP, C1S, C8orf82, CABYR, CADM4, CALCOCO1, CAMKV, CAPN2, CARNS1, CAVIN2, CAVIN3, CBARP, CBX7, CCDC136, CCDC187, CCDC59, CCDC85B, CCNC, CCNQ, CCT2, CCT7, CD320, CD44, CD55, CDC42EP1, CDCA4, CDH17, CDH4, CDK4, CDRT15, CEACAM5, CEACAM6, CEBPA, CEBPB, CEBPG, CETN2, CFAP74, CFI, CGB8, CHAC1, CHCHD5, CHRM2, CHRND, CHST11, CHST12, CISD3, CIZ1, CKMT1B, CLDN19, CLEC2D, CLIC3, CLIC5, CLK1, CLMB, CLNS1A, CLSTN2, CMSS1, CNBP, COL27A1, COL8A2, COL9A3, COMMD10, COMMD7, COMP, COPRS, COPS4, COPZ1, COQ2, COQ3, CORO6, COX7A2L, COX7C, CPAMD8, CPLX1, CRACR2B, CRB2, CRIP2, CRLS1, CRYGN, CSPG4, CSRP2, CSTB, CTU1, CXCL6, CYC1, CYCS, CYP1A1, CYP2U1, CYTH3, DALRD3, DBH, DCLK1, DCXR, DDX1, DDX21, DDX28, DDX49, DDX54, DGCR6L, DGKH, DHRS3, DISP2, DKC1, DLG4, DLL1, DNAH12, DNAJA3, DNAJC19, DNALI1, DNASE1, DNTTIP1, DPH5, DTD1, DUS1L, DUS3L, ECHDC2, EDN2, EEF1B2, EEF2KMT, EFEMP2, EFHD2, EIF1, EIF2B3, EIF2S2, EIF3E, EIF3I, EIF4EBP1, EIF5A, EIF6, EMC10, EMD, EMP3, ENAH, ENO1, ENO3, ENOPH1, ENPP5, ENTPD2, EOLA2, EPOR, EPPK1, EPRS1, ERBB3, ETF1, F10, F2RL3, FABP5, FAM120AOS, FARSB, FASN, FAU, FBLN1, FBLN7, FBN3, FBXO4, FDFT1, FERMT1, FGF11, FGFBP1, FHL2, FILIP1L, FJX1, FLNA, FOXO4, FPGS, FRMD1, FRMD4A, FTH1, FTL, FUOM, G0S2, GABBR1, GADD45GIP1, GAL, GALNT18, GAP43, GAPDH, GCSH, GET3, GFRA3, GINS2, GIPR, GJB3, GJC1, GLCCI1, GLI3, GLRX3, GMFG, GMPPB, GPAT3, GPATCH4, GPR155, GPT2, GPX1, GPX3, GRAMD1C, GRIK4, GRPEL1, GSDMB, GTF3C6, GTPBP6, H2AX, H3-3B, HAP1, HAUS1, HAX1, HBEGF, HCN3, HDDC2, HDDC3, HDGF, HDHD5, HECA, HGH1, HINT1, HMGA1, HMGCS1, HOXA1, HOXB5, HOXB6, HOXD9, HPDL, HSD17B8, HSPA9, HSPD1, HSPG2, IARS1, IDH1, IDH3G, IDI1, IFFO2, IFI6, IFRD2, IGDCC3, IGFBP2, IGFL4, IL18, IL18BP, IL20RB, IL6R, ILF2, IMPACT, INHA, INO80C, INSIG1, IQGAP2, IRAG1, IRAK1, ISYNA1, ITGA7, ITPKA, JMJD8, JPH2, JUND, KALRN, KANTR, KATNB1, KAZN, KBTBD6, KCND1, KCTD15, KIAA1755, KIF12, KISS1R, KIZ, KLC2, KLHL24, KRT23, KRT6A, KRT83, L1CAM, LAD1, LAGE3, LAMA5, LAMB2, LANCL2, LAP3, LCN12, LCNL1, LDHB, LENG9, LGALS3, LKAAEAR1, LMNTD2, LONP1, LOXL4, LRP1, LRP4, LRRC59, LSM10, LSM6, LTB, LTBP3, LYNX1, MACROH2A2, MAGOHB, MAN1A1, MAP3K8, MAPK6, MAPKAPK3, MAST1, MATCAP1, MATN3, MATR3, MBNL3, MCTS1, ME2, MED16, MED27, MEST, METTL25B, METTL5, MICAL1, MICAL2, MICALL2, MICOS13, MID1IP1, MIX23, MLST8, MMAB, MND1, MOCOS, MON1A, MPV17L2, MRPL1, MRPL11, MRPL12, MRPL15, MRPL16, MRPL17, MRPL20, MRPL21, MRPL23, MRPL24, MRPL3, MRPL37, MRPL4, MRPL40, MRPL48, MRPL52, MRPL54, MRPL58, MRPS10, MRPS12, MRPS23, MRPS27, MRPS28, MRPS33, MRPS34, MRPS35, MRPS7, MRTO4, MSMO1, MSRA, MSTO1, MSX1, MT-CO3, MT-CYB, MT-ND4, MT-ND5, MT-ND6, MT2A, MTHFD1L, MTHFD2, MTLN, MTMR1, MTURN, MUC2, MYBPHL, MYCBPAP, MYH7B, MYO18A, MYO3B, MYO7A, MYT1, NAALADL1, NAT10, NDUFA1, NDUFAF3, NDUFAF4, NDUFAF8, NDUFS4, NEDD9, NEK3, NEK4, NFAT5, NGFR, NIFK, NIP7, NIPSNAP1, NIPSNAP3A, NLE1, NLGN2, NLN, NME1, NMNAT2, NOB1, NOL6, NOLC1, NOP16, NOP56, NOPCHAP1, NPM1, NPM3, NR4A1, NSA2, NSDHL, NSFL1C, NT5C, NTSR1, NUCKS1, NUCLEOLIN, NUDT3, NXT1, NYAP1, OCIAD2, ODC1, OGDHL, OGFOD3, OPRL1, P2RX1, PA2G4, PADI1, PAGR1, PAK1IP1, PALM, PARK7, PARVB, PAX6, PBXIP1, PCBP1, PCCB, PCK2, PCOLCE, PCSK4, PCSK5, PDCD5, PDE2A, PDGFA, PDGFB, PDK4, PDP1, PEAK1, PEF1, PES1, PEX10, PFDN2, PGD, PGM1, PHB2, PHF5A, PHGDH, PHLDA2, PIR, PKD1L2, PKP3, PLA2G4D, PLAU, PLCG2, PLEK2, PLEKHG4, PLEKHH2, PLEKHN1, PLGRKT, PLK2, PLXNA2, PMEPA1, PMM1, PNPLA7, POLDIP2, POLR1B, POLR1E, POLR1H, POLR3B, POLR3G, PPA1, PPA2, PPDPF, PPP1R1B, PPP1R9A, PRDM4, PRELID1, PRICKLE2, PRMT1, PRMT5, PROB1, PROCA1, PROX1, PRPF19, PRR36, PRSS36, PRSS51, PRTFDC1, PSAT1, PSMC1, PSMD8, PTGDS, PTGES, PTGES2, PTPN14, PTPN22, PTPRJ, PTPRM, PTPRN, PXN, PYCR1, PYCR3, PYGB, PYM1, QDPR, R3HCC1, RACK1, RAET1L, RALGPS1, RAN, RAP1GAP2, RAPGEF3, RASGEF1A, RASSF8, RBBP8, RBBP8NL, RBCK1, RBM24, RBM3, RCC1, RDH10, RGL3, RHBG, RHOB, RHOD, RIOX2, RLBP1, RNF103, RNF115, RNF187, RNF19B, RNF224, RPF2, RPL10, RPL10A, RPL11, RPL12, RPL13A, RPL14, RPL18A, RPL19, RPL21, RPL22L1, RPL23, RPL23A, RPL24, RPL27, RPL29, RPL3, RPL30, RPL31, RPL32, RPL34, RPL35, RPL35A, RPL36, RPL36AL, RPL37, RPL37A, RPL38, RPL4, RPL41, RPL7, RPL8, RPL9, RPS12, RPS13, RPS14, RPS16, RPS17, RPS18, RPS2, RPS26, RPS27, RPS27A, RPS27L, RPS28, RPS29, RPS3A, RPS4X, RPS5, RPS6KA4, RPS6KL1, RPS7, RPS8, RPS9, RPSA, RRBP1, RRS1, RSL1D1, RSL24D1, RSRP1, RUNDC3A, RUVBL1, RUVBL2, RWDD1, RWDD2B, RXYLT1, S100A11, S100A14, S100A16, S100A2, S100A6, S100P, SATB2, SBDS, SBSPON, SCARA3, SCEL, SCG3, SCN5A, SCN8A, SCNN1D, SDHAF3, SDSL, SEMA3F, SERPINB1, SESN3, SEZ6L2, SFN, SH3BGRL3, SHMT2, SHOX2, SLC12A6, SLC16A1, SLC16A10, SLC16A14, SLC16A9, SLC1A4, SLC25A11, SLC25A27, SLC25A35, SLC25A5, SLC27A1, SLC2A12, SLC2A13, SLC2A3, SLC38A3, SLC39A11, SLC44A4, SLC46A3, SLC4A8, SLC52A3, SLC5A10, SLC5A3, SLC6A12, SLC6A8, SLC7A11, SLC7A8, SLC9A5, SLFN5, SLIRP, SLITRK5, SLPI, SLX9, SMARCA1, SMARCB1, SMIM20, SMOX, SMS, SNED1, SNRPE, SNRPF, SNRPG, SNX17, SNX33, SORCS2, SORD, SOSTDC1, SP6, SPATS2L, SPIRE2, SPN, SPOCD1, SPRY1, SPRYD3, SPRYD7, SQSTM1, SRM, SRP72, SRPRB, SSBP1, SSR4, SSRP1, SSTR1, SSTR5, STAG3, STARD13, STARD9, STEAP1, STK40, STOML2, STX8, SUB1, SUCLG2, SULT1C3, SUMO2, SUMO3, SYCP2, SYNGR1, SYP, TAGLN2, TBC1D10C, TBC1D4, TBCA, TBKBP1, TCAP, TCEA1, TERT, TGFBI, TGM2, TH, THAP12, THG1L, THOC7, THSD4, TIMCC, TIMM10, TIMM13, TIMM17A, TIMM44, TIMM50, TIMM8B, TIMM9, TINCR, TJP3, TLX2, TMA16, TMEM109, TMEM11, TMEM141, TMEM144, TMEM14C, TMEM151A, TMEM154, TMEM183A, TMEM208, TMEM267, TMEM268, TMEM44, TMEM45B, TMEM74B, TMPRSS4, TNFAIP2, TNFRSF12A, TNNI2, TNS2, TOMM20, TOMM22, TOMM40, TP53INP1, TP53INP2, TRANK1, TRAP1, TREH, TRIM31, TRMT112, TRPC1, TRPV4, TSEN15, TSPAN11, TSPAN9, TSPEAR, TSR1, TTLL12, TTLL3, TTLL7, TTN, TUBA1B, TUBA1C, TXN, TXNDC5, TXNIP, TXNRD2, UBA52, UPP1, UQCC2, UQCRB, UROC1, USP35, USP49, UTP15, VANGL2, VARS1, VILL, VIPR1, VPS25, VPS35L, VSIR, VWA5B2, WARS1, WBP1, WDR12, WDR43, WNK4, WNT6, WNT9A, XPOT, YARS1, YDJC, YIF1A, YJU2, YPEL3, YRDC, ZBED3, ZBTB46, ZDHHC11, ZDHHC11B, ZFAND1, ZNF107, ZNF117, ZNF16, ZNF22, ZNF224, ZNF431, ZNF469, ZNF514, ZNF516, ZNF581, ZNF608, ZNF780B, ZNF787, ZNF862, ZSWIM4, ZYX

Column: 12885_2020_7728_MOESM11_ESM.xlsx-Sheet1-Supplementary_Table_S7_qRT-PCR_Primers
Caption: of mRNA expression was performed with SYBR Green PCR Master Mix on an ABI **7**  Additional file 11: Supplementary Table S7. Primers for qRT-PCR
Genes (9): ABCB1, ABCC4, ABCC6, CD55, FILIP1L, GAP43, GAPDH, RUVBL1, S100A14
